Gene lists read by software from the paper's tables and supplementary files (Rummagene). Names were converted to human gene symbols, whatever the organism studied; row order is not kept.

Genes (17): MCOLN1, MCOLN2, MCOLN3, PKD2, PKD2L1, PKD2L2, TRPC1, TRPC3, TRPC6, TRPM2, TRPM4, TRPM6, TRPM7, TRPV2, TRPV4, TRPV5, TRPV6
Column: 40246_2025_807_MOESM1_ESM.pdf-19-Ensembl_ID; 40246_2025_807_MOESM1_ESM.pdf-19-Symbol

Paper: PMC12329876
